Paper: PMC11216999
Gene lists read by software from the paper's tables and supplementary files (Rummagene). Names were converted to human gene symbols, whatever the organism studied; row order is not kept.

Column: 41375_2024_Article_2191.nxml-Table_2-Target
Genes (18): KDM1A, CEBPG, PRMT1, DOT1L, MED12, CEBPA, EP300, STK11, MED16, MYB, KAT2A, GFI1, HOXA9, MED24, FLI1, HDAC3, MLLT3, ZFP36L2
